Paper: PMC4884168
Source: Rummagene, which extracts columns of genes from supplementary tables. Genes are given as human symbols even where the study used another organism, and not in the table's order.

Column: v1.xml-Table_1-Gene_Symbol
Genes (21): ACVR2A, DENND1A, ERBB3, ERBB4, FBN3, FEM1B, FSHB, FSHR, FST, HMGA2, KRR1, LHCGR, POMC, RAB5B, SGTA, SHPRH, SUOX, THADA, TOX3, YAP1, ZNF217
